Paper: PMC7859275
Gene lists read by software from the paper's tables and supplementary files (Rummagene). Names were converted to human gene symbols, whatever the organism studied; row order is not kept.

Column: Table_3.docx-0-Antibody
Caption: 100 μl antibodies in staining buffer at 4°C in the dark for 30 min (**Supplementary Table 3**)  Click here for additional data file
Genes (8): CD34, CD44, CSPG4, MCAM, NT5E, PECAM1, PTPRC, THY1
